Paper: PMC9314400 (part 9 of 19)
Source: Rummagene, which extracts columns of genes from supplementary tables. Genes are given as human symbols even where the study used another organism, and not in the table's order.

Column: 41467_2022_31950_MOESM13_ESM.xlsx-SKL2001_vs_ICG-001_edgeR_dif-gene_name
Caption: increased, and the internal texture became invisible (Fig. 3e). In addition, a low dose (**10**)  Supplementary Dataset 10
Genes (2370): AACS, AAMDC, ABAT, ABCA1, ABCA2, ABCA3, ABCA5, ABCA6, ABCA7, ABCA8, ABCB1, ABCB7, ABCC3, ABCC9, ABCG1, ABHD10, ABHD17C, ABHD2, ABI3BP, ABTB3, ACAN, ACAP3, ACAT2, ACBD4, ACE, ACHE, ACKR3, ACOT12, ACOX2, ACP5, ACSF2, ACSF3, ACSS3, ACTA2, ACTC1, ACTG1, ACTG2, ACVRL1, ADA, ADAM11, ADAM12, ADAM19, ADAM22, ADAM23, ADAM33, ADAM9, ADAMTS10, ADAMTS15, ADAMTS19, ADAMTS2, ADAMTS3, ADAMTS7, ADAMTSL5, ADARB1, ADCY3, ADCY5, ADCY6, ADCY7, ADCY9, ADGRB1, ADGRB2, ADGRD1, ADGRE5, ADH1B, ADH1C, ADIRF, ADORA2A, ADORA2B, ADPRH, ADRA1D, ADRA2C, ADRB2, ADSS2, AEBP1, AFAP1L2, AFMID, AGAP2, AGFG2, AGTR1, AGTRAP, AHCYL2, AHDC1, AHRR, AK4, AKAP1, AKAP19, AKNA, AKR1C1, AKR1C2, AKR1C3, AKT1S1, ALAD, ALDH1A1, ALDH1B1, ALDH1L2, ALDH2, ALDH3A1, ALDH3A2, ALDH6A1, ALDH7A1, ALPK2, ALPL, ALS2CL, AMIGO2, AMOT, AMOTL2, AMPH, ANG, ANGEL1, ANGEL2, ANGPT1, ANGPTL1, ANGPTL4, ANKRD1, ANKRD33B, ANKRD34A, ANKRD35, ANKRD36C, ANKRD37, ANKRD44, ANKRD6, ANLN, ANO8, ANOS1, ANPEP, ANTXR2, ANXA10, ANXA6, ANXA7, AOPEP, AOX1, AP1AR, AP1B1, AP1S3, APBA1, APBA2, APBB1IP, APLP1, APOE, APOL2, APOL6, AQP3, AR, ARC, ARFGAP1, ARFGEF3, ARG2, ARHGAP22, ARHGAP24, ARHGAP45, ARHGDIB, ARHGEF2, ARHGEF25, ARHGEF26, ARHGEF37, ARHGEF5, ARID3A, ARL13B, ARL15, ARL2, ARL6, ARLN, ARMCX3, ARMCX4, ARMH4, ARPC1B, ARPC4, ARPIN, ARRB1, ARRB2, ARRDC3, ARSI, ARVCF, AS3MT, ASB2, ASF1A, ASIC1, ASL, ASMTL, ASNS, ASPHD1, ASPHD2, ASPNAT, ASTN2, ATCAY, ATF3, ATF4, ATG16L2, ATL3, ATP1A3, ATP1B1, ATP1B2, ATP2A3, ATP2B1, ATP6V0E2, ATP6V1A, ATRNL1, AVEN, AVL9, B3GALT1, B4GALNT1, B4GALNT4, B4GAT1, B9D2, BAHD1, BAIAP2, BAMBI, BBC3, BCAM, BCAS4, BCHE, BCKDHB, BCL2L1, BCL2L2-PABPN1, BCL6, BCL7B, BCORL1, BDKRB2, BEX1, BEX4, BEX5, BHLHA15, BHMT2, BICC1, BICRAL, BIK, BIRC3, BLVRA, BMP6, BNC1, BOC, BOK, BPNT1, BRD3OS, BRINP1, BRIX1, BRSK1, BST1, BST2, BTD, BTN3A2, C11orf24, C12orf75, C17orf107, C1QL1, C1QL4, C1QTNF1, C1QTNF2, C1QTNF5, C1RL, C1orf115, C1orf198, C1orf21, C1orf53, C1orf54, C2CD4B, C3, C3orf70, C3orf80, C5orf34, C6orf132, C6orf141, C6orf62, C7orf25, C8orf82, CA11, CA13, CA5B, CACHD1, CACNA1C, CACNA1G, CACNA1H, CACNG4, CACNG7, CACNG8, CADM3, CADM4, CADPS2, CALB2, CALCOCO1, CALHM5, CALM3, CALR, CAMK2N2, CAMK4, CAMKMT, CAND2, CAPN5, CARD10, CARD11, CARD6, CARHSP1, CASKIN1, CASP8, CASTOR2, CAVIN2, CBR1, CBR4, CBS, CBX5, CBX7, CCDC102A, CCDC102B, CCDC112, CCDC126, CCDC134, CCDC136, CCDC152, CCDC181, CCDC184, CCDC186, CCDC28B, CCDC3, CCDC34, CCDC68, CCDC69, CCDC8, CCDC85A, CCDC85B, CCDC85C, CCL2, CCL26, CCL28, CCL7, CCN1, CCN3, CCN5, CCNA1, CCNA2, CCNB1, CCND2, CCND3, CCNE1, CCNI, CCPG1, CD200, CD24, CD248, CD302, CD40, CD44, CD55, CD68, CD70, CD74, CD79B, CD83, CD9, CDA, CDC42EP2, CDCA7L, CDH11, CDH24, CDIP1, CDK5R2, CDKL2, CDKL5, CDKN2C, CDO1, CDON, CDR2L, CDRT4, CDS1, CEBPA, CELF5, CELF6, CELSR2, CELSR3, CEMIP, CEND1, CENPF, CENPN, CENPW, CEP112, CEP126, CEP131, CEP135, CERCAM, CERS1, CERS4, CERS6, CES2, CFAP68, CFAP97, CFB, CFD, CFH, CFHR1, CFI, CGNL1, CH25H, CHAF1B, CHCHD4, CHCHD5, CHCHD6, CHCHD7, CHD5, CHD7, CHI3L1, CHRAC1, CHRD, CHRDL1, CHRM2, CHRM4, CHRNA3, CHST1, CHST15, CHSY3, CIB2, CILP2, CKAP2, CKB, CKS1B, CLCA2, CLDN12, CLDN3, CLEC11A, CLGN, CLIC2, CLIC3, CLIC6, CLIP3, CLMP, CLP1, CLSTN3, CLU, CMKLR2, CMPK2, CMTM3, CMTM4, CMTM8, CMYA5, CNFN, CNN1, CNN2, CNNM3, CNPY4, CNTFR, CNTN1, CNTNAP1, COL11A1, COL12A1, COL13A1, COL14A1, COL18A1, COL1A1, COL1A2, COL21A1, COL27A1, COL3A1, COL4A4, COL4A5, COL5A1, COL5A2, COL5A3, COL8A1, COL8A2, COL9A2, COL9A3, COLEC12, COMMD9, COMP, COMTD1, COQ3, COQ8A, CORO2A, CORO2B, CORO7, COXFA4L2, COXFA4L3, CPA4, CPE, CPEB2, CPEB4, CPLX1, CPM, CPNE2, CPVL, CPXM1, CPZ, CRABP2, CRACD, CREBRF, CRELD1, CRIP2, CRISPLD1, CRISPLD2, CRLF1, CRMP1, CROT, CRTAC1, CRYL1, CSDC2, CSF3, CSPG4, CSRP1, CSRP2, CST6, CTHRC1, CTNNBIP1, CTPS2, CTSF, CTSK, CTSL, CTSS, CTXN1, CXADR, CXCL10, CXCL11, CXCL12, CXCL16, CXCL2, CXCL3, CXCL5, CXCL6, CXXC5, CYB5A, CYBA, CYP19A1, CYP1B1, CYP27A1, CYP2J2, CYP2U1, CYP7B1, CYRIA, CYS1, CYSTM1, CYTL1, DACT3, DAGLA, DAPK3, DAW1, DBNDD1, DCAF12L2, DCAF17, DCAF4, DCHS1, DCLK1, DCLK2, DCLRE1C, DCN, DCP2, DDIT3, DDIT4, DDIT4L, DDO, DDX43, DDX60, DDX60L, DENND11, DENND2B, DENND2C, DENND6B, DEPDC7, DEPTOR, DES, DGKD, DHRS1, DIAPH3, DIO2, DIO3, DIP2C, DIPK1A, DIPK1B, DIRAS1, DIRAS2, DIRAS3, DIXDC1, DKK3, DLX4, DNAJB9, DNAJC12, DNAJC22, DNAJC6, DNER, DNM1, DOCK6, DOCK9, DOK1, DOK4, DOK6, DOP1A, DPCD, DPF3, DPP4, DPP9, DPT, DPYD, DPYSL4, DRAXIN, DRP2, DSP, DTNB, DTX1, DTX4, DUSP6, DYNC1I1, DYRK1A, DZIP1, DZIP3, E2F7, EBF2, EBF4, ECHDC2, ECHDC3, ECM2, ECRG4, EDEM1, EDEM2, EDIL3, EDN1, EEF1A2, EEF1E1, EEIG2, EEPD1, EFEMP1, EFNA2, EFNA3, EFNA4, EFNB2, EFNB3, EFR3B, EFS, EGFL7, EGFLAM, EGR1, EGR3, EHD3, EHD4, EHF, EHHADH, EID3, EIF2S2, EIF4E3, EIF4EBP1, EIF4EBP3, ELAVL3, ELF3, ELFN1, ELFN2, ELK3, ELN, ELOVL2, ELOVL3, EMB, EMC9, EMG1, EMILIN2, EML5, EMP2, ENAH, ENO2, ENPEP, ENPP1, ENPP2, ENPP4, ENPP5, ENTPD3, ENTPD6, EPB41L1, EPB41L4A, EPB41L4B, EPB41L5, EPC2, EPG5, EPHA3, EPHB3, EPHB4, EPHB6, EPHX1, EPHX2, EPHX4, EPN2, EPOR, ERAP1, ERBB2, ERCC2, ERICH5, ERMAP, ERV3-1, ESM1, ESYT3, ETNK2, ETS1, ETV1, ETV4, EVI2A, EVI2B, EVI5L, EVL, EXD2, EXD3, EXOC6, EXOSC6, EXTL1, EYA2, EYA4, F10, F11R, F2RL1, F2RL2, F3, F8A1, FABP4, FADS1, FADS2, FAM110A, FAM117A, FAM124A, FAM131C, FAM162A, FAM162B, FAM171A1, FAM171A2, FAM171B, FAM174C, FAM20A, FAM229A, FAM229B, FAM241B, FAM3C, FAM43A, FAM43B, FAM89A, FAM8A1, FANCG, FAR2, FARP2, FAS, FAXDC2, FBLIM1, FBLL1, FBLN1, FBLN2, FBLN5, FBN2, FBXL14, FBXL15, FBXL16, FBXL2, FBXO2, FBXO41, FBXO44, FBXO5, FER1L6, FGD5, FGF10, FGFR3, FGFRL1, FGL2, FHIP1A, FHL1, FHL3, FHOD1, FIBCD1, FICD, FILIP1L, FIZ1, FJX1, FKBP14, FKBP1B, FKBP4, FKBP5, FKBP7, FLNB, FLNC, FLRT3, FLT1, FMO4, FMOD, FN3K, FNBP1L, FNDC1, FNDC10, FNTB, FOLR3, FOSB, FOSL1, FOXC2, FOXK1, FOXL1, FOXL2, FOXO4, FRAS1, FRAT1, FRAT2, FRY, FRZB, FSBP, FSCN1, FSD1, FST, FSTL1, FSTL3, FUCA1, FUOM, FXYD1, FZD2, FZD4, FZD7, G0S2, GAL, GALK1, GALNT12, GALNT14, GALNT15, GALNT16, GALNT18, GALNT2, GALNT3, GALNT5, GAP43, GAREM2, GARS1, GASK1B, GATD1, GBE1, GBP1, GBP2, GCAT, GCHFR, GCOM1, GDF1, GDF11, GDF6, GDNF, GDPD5, GEM, GFRA1, GGH, GGT1, GGT5, GGT7, GHR, GJD3, GK, GK3, GLA, GLI1, GLI2, GLI3, GLIPR1, GLIPR2, GLIS1, GLRB, GLT8D2, GMPR, GNAL, GNAZ, GNG7, GNPTAB, GOLGA8A, GOLM1, GOLT1B, GOPC, GOT1, GP1BB, GPC1, GPC2, GPD1L, GPER1, GPM6B, GPR137C, GPR153, GPR155, GPR162, GPR176, GPR3, GPR37, GPR4, GPR75, GPR78, GPRASP1, GPRC5B, GPX3, GRAMD1A, GREB1L, GRID1, GRIK2, GRIN3B, GRK3, GRTP1, GSAP, GSDME, GSE1, GSTA4, GSTM2, GSTM3, GSTO1, GTF2IRD2B, GTPBP8, GUCY1B1, GXYLT2, GYG2, H2AC20, H2AJ, H2BC11, H4C14, HACD1, HACD2, HACD3, HACD4, HAPLN1, HAPLN3, HAPLN4, HBA1, HBA2, HBB, HBQ1, HCAR1, HCFC1R1, HCFC2, HCN2, HDAC1, HDAC11, HDGF, HDIP1, HECTD2, HEG1, HEPH, HERC5, HERC6, HERPUD1, HES1, HES4, HEYL, HFE, HHEX, HIBADH, HIBCH, HID1, HIP1R, HIVEP2, HIVEP3, HJURP, HK2, HLA-DRB1, HLCS, HLTF, HMCN1, HMGA1, HMGB2, HMGN2, HMGN3, HMOX2, HOOK2, HOXA10, HOXB13, HOXC13, HOXD10, HOXD11, HOXD13, HOXD9, HPSE, HS6ST1, HSD11B1, HSD3B7, HSP90AA1, HSPA12A, HSPA14, HSPA2, HSPA5, HSPA9, HSPB6, HSPB7, HSPB8, HVCN1, HYAL2, HYAL3, IARS1, ICAM5, ICOSLG, ID1, IDH2, IDO1, IER5, IER5L, IFI27, IFI27L1, IFI35, IFI44L, IFIT1, IFIT2, IFIT3, IFITM2, IFNGR2, IFT122, IGDCC4, IGF2, IGFBP2, IGFBP5, IGFBP6, IGLON5, IGSF10, IGSF8, IL11, IL11RA, IL17D, IL17RD, IL1R1, IL1RN, IL20RB, IL4R, IL6, IL6ST, IL7R, INA, ING1, INHBE, INMT, INO80B, INPP5F, INSIG1, INSYN1, IQSEC1, IRAG1, IRAK1, IRAK1BP1, IRF1, IRF2BPL, IRF7, IRF9, IRS2, ISG15, ISLR, ISY1-RAB43, ISYNA1, ITGA11, ITGA2, ITGA7, ITGB3, ITGBL1, ITM2A, ITM2C, ITPKA, ITPKB, JADE2, JAG2, JAM2, JAM3, JAZF1, JCAD, JMJD4, JPH1, JPH3, JPH4, JPT1, JUP, KANSL1L, KAT2B, KATNAL1, KCMF1, KCNB1, KCND1, KCND2, KCNE4, KCNF1, KCNH3, KCNJ2, KCNJ4, KCNJ8, KCNK1, KCNK15, KCNK6, KCNMA1, KCNMB4, KCNN1, KCNS2, KCTD14, KCTD16, KDELR3, KIAA0930, KIAA1549, KIAA1755, KICS2, KIF16B, KIF17, KIF1A, KIF21A, KIF3C, KIF5C, KIF7, KIFAP3, KIFC2, KIRREL2, KLF11, KLF15, KLF2, KLF3, KLF4, KLF9, KLHDC7B, KLHDC8B, KLHL13, KLHL17, KLHL21, KLHL23, KLHL25, KLHL26, KLHL29, KLHL42, KNDC1, KRABD3, KRCC1, KREMEN1, KRT18, KRT19, KRTAP1-1, KRTAP1-3, KRTAP1-5, KRTAP4-12, KSR1, KYAT1, L1CAM, L3MBTL3, LACC1, LAGE3, LAMB1, LAMB2, LAMB3, LAMC2, LAMP3, LAPTM4B, LARGE1, LAYN, LBP, LBR, LCNL1, LDB2, LDHD, LDLRAP1, LDOC1, LEPR, LFNG, LGALS3, LGALSL, LGMN, LGR4, LIF, LIMK2, LIMS2, LIN7A, LMCD1, LMOD1, LMTK3, LNPK, LONRF2, LONRF3, LOXL3, LPAR3, LPCAT3, LPCAT4, LPIN3, LPXN, LRCH2, LRFN1, LRFN5, LRIG1, LRIG3, LRP11, LRP4, LRP5, LRRC1, LRRC15, LRRC17, LRRC2, LRRC20, LRRC3, LRRC32, LRRC45, LRRC4B, LRRC75A, LRRC8B, LRRC8E, LRRN1, LRRN4CL, LTA4H, LTBP1, LTBP2, LTBP4, LTK, LUM, LURAP1, LXN, LY75, LY75-CD302, LYN, LYPD3, LYRM1, LYSET, LYZ, MAB21L1, MACROD1, MAF, MAGED1, MAGED2, MAGED4, MAGED4B, MAGEE1, MAGEH1, MAGEL2, MALL, MAMDC2, MAMDC4, MAML3, MAMLD1, MAOA, MAOB, MAP1LC3A, MAP1LC3B2, MAP2, MAP2K3, MAP3K13, MAP3K7CL, MAP3K8, MAP3K9, MAP4K2, MAP6D1, MAP7, MAP9, MAPK14, MAPK8IP1, MAPK8IP2, MAPK8IP3, MAPRE2, MAPRE3, MARCHF9, MARCKSL1, MARK4, MARS1, MASP1, MAST1, MAST3, MATCAP1, MATN2, MATR3, MB21D2, MBD3, MCAM, MCM2, MCM7, MCOLN2, MCOLN3, MDK, MDM2, ME2, MEGF6, MEGF9, MEIS3, MELTF, MEOX1, MEOX2, MEPCE, MERTK, MEST, MET, METTL27, MEX3A, MFAP4, MFGE8, MFSD6, MGARP, MGAT3, MGP, MGST2, MIA2, MICAL2, MICAL3, MICALL2, MID1, MID1IP1, MID2, MIDN, MILR1, MINAR1, MINDY1, MIS12, MITF, MKNK2, MLF1, MLLT11, MME, MMEL1, MMP1, MMP15, MMP16, MMP24, MMP3, MN1, MNT, MOCOS, MORC4, MOXD1, MPND, MPST, MREG, MRPL30, MRPL49, MSANTD3-TMEFF1, MSH6, MSI1, MSI2, MSRB1, MSTN, MSX2, MT-ATP6, MT-ATP8, MT-CO1, MT-CO2, MT-CO3, MT-CYB, MT-ND1, MT-ND2, MT-ND3, MT-ND4, MT-ND4L, MT-ND5, MT1E, MT1G, MT1M, MT2A, MTARC2, MTHFD1L, MTHFD2, MTSS2, MX1, MX2, MXD4, MXRA5, MXRA8, MYH10, MYL12BP2, MYL9, MYLIP, MYO18A, MYO1D, MYOC, MYORG, MYZAP, N4BP3, NABP2, NACAD, NAGA, NAP1L2, NAP1L3, NAP1L5, NAPB, NARS1, NAV3, NBEA, NCAM2, NDNF, NDRG3, NDRG4, NDST1, NDUFC2-KCTD14, NECAB3, NEDD8-MDP1, NEFH, NEGR1, NES, NET1, NEU3, NEURL1B, NFASC, NFAT5, NFATC2, NFE2L1, NFE2L3, NFIX, NFYB, NFYC, NGEF, NGF, NHERF2, NHSL2, NHSL3, NIBAN1, NIBAN2, NID2, NIF3L1, NINJ1, NINL, NIPAL1, NIPAL3, NIPAL4, NIPSNAP1, NIPSNAP3A, NISCH, NKAPL, NKX6-1, NLGN1, NLGN3, NME4, NME5, NMI, NMNAT2, NNAT, NNMT, NOG, NOVA2, NOXA1, NPAS1, NPC1, NPM2, NPNT, NPR1, NPR3, NPTX1, NPTX2, NPTXR, NPW, NQO1, NR0B1, NR1D1, NR4A2, NRBP2, NRCAM, NREP, NRG1, NRGN, NRIP3, NRP1, NRP2, NRROS, NRTN, NSG1, NSMAF, NT5DC1, NT5E, NTHL1, NTM, NTN1, NUCB1, NUDT10, NUDT11, NUDT4, NUDT7, NXN, NYAP1, NYNRIN, OAS3, OBSL1, OCLN, ODAD2, ODC1, OGDHL, OLFM1, OLFM2, OLFML1, OLFML2A, OLFML2B, OLFML3, ORC3, ORMDL3, OSR2, OTUB2, OTULINL, OXSR1, P2RX7, P2RY1, P2RY11, P3H2, P3H3, P4HA3, PABPC4L, PABPC5, PACC1, PAK1, PAK3, PALD1, PAM, PAMR1, PAPLN, PAPPA, PAPPA2, PAPSS1, PAQR4, PAQR7, PARD3B, PARD6B, PARD6G, PARM1, PARP1, PARP3, PATL1, PBXIP1, PCBP3, PCBP4, PCCB, PCDH10, PCDH7, PCDH9, PCDHB10, PCDHB13, PCDHB14, PCDHB16, PCDHB2, PCDHB3, PCDHB4, PCDHB5, PCDHB7, PCDHB8, PCDHGA11, PCDHGA2, PCDHGB5, PCDHGB6, PCDHGC3, PCK2, PCNA, PCOLCE, PCSK1, PCSK1N, PCYOX1L, PCYT2, PDE1A, PDE3A, PDE4A, PDE4D, PDE8B, PDE9A, PDF, PDGFD, PDGFRL, PDIA4, PDIA5, PDK1, PDK2, PDK3, PDK4, PDLIM1, PDLIM3, PDPN, PDZD4, PDZRN3, PEAR1, PEDS1, PEG10, PELI2, PELI3, PENK, PEX11A, PEX3, PF4V1, PFKFB3, PGAP4, PGBD5, PGF, PGM2L1, PHEX, PHF3, PHGDH, PHKA1, PHLDA3, PHLDB2, PHYHIP, PI3, PIANP, PIDD1, PIEZO2, PIGB, PIGO, PIGZ, PIK3CD, PIK3IP1, PIK3R3, PILRA, PIM1, PINK1, PIR, PITPNC1, PITPNM3, PITX3, PKDCC, PKIA, PKIB, PKN3, PLA2G12A, PLA2G4A, PLA2R1, PLAAT3, PLAAT4, PLCB3, PLCB4, PLCD1, PLCE1, PLCG1, PLCL1, PLEK2, PLEKHA6, PLEKHB1, PLEKHF1, PLEKHG2, PLEKHG5, PLEKHH2, PLOD3, PLPP1, PLPP2, PLPP5, PLPP7, PLPPR2, PLPPR3, PLS1, PLXNA3, PLXNB3, PLXNC1, PLXND1, PM20D2, PMAIP1, PMEPA1, PMF1-BGLAP, PNKD, PNMA1, PNMA2, PNMA6A, PNMA8A, PNMA8B, PNP, PNPLA3, PODXL2, POFUT3, POGLUT2, POLD2, POLD3, POLH, POLR2M, POLR3G, POMGNT2, POP1, PPAN-P2RY11, PPARGC1B, PPCS, PPFIA4, PPIC, PPIL6, PPIP5K1, PPL, PPM1H, PPM1J, PPP1R13B, PPP1R13L, PPP1R14B, PPP1R15A, PPP1R3G, PPP2R2C, PPP4R3A, PPP4R4, PPTC7, PRADC1, PRAG1, PRCD, PRCP, PRDX2, PRELP, PRICKLE2, PRKAA2, PRKAR1B, PRKCA, PRKCD, PRKCI, PRKD1, PRMT9, PROB1, PROS1, PRR5, PRR5L, PRRG4, PRRT3, PRSS12, PRSS23, PRSS3, PRSS35, PRTFDC1, PRUNE2, PRXL2A, PRXL2B, PSAP, PSAT1, PSD, PSMA6, PSME3, PSPH, PSTPIP2, PTBP2, PTCHD4, PTER, PTGDS, PTGER1, PTGER3, PTGFRN, PTGIS, PTGS1, PTH1R, PTK2B, PTK7, PTN, PTP4A1, PTP4A2, PTPDC1, PTPN3, PTPRF, PTPRN2, PTPRS, PTPRU, PURG, PXMP2, PXYLP1, PYCARD, PYGB, PYGL, PYROXD2, PYURF, QPCT, QPRT, R3HCC1, RAB11FIP1, RAB11FIP4, RAB15, RAB20, RAB27B, RAB31, RAB3A, RAB3D, RAB40B, RAB40C, RAB42, RAB43, RAB6B, RAB7B, RAB9B, RABAC1, RABGAP1L, RAC2, RAC3, RAD23A, RADX, RAET1G, RAI2, RALGAPA2, RAMP1, RAP1GAP, RARRES2, RASA4, RASA4B, RASD1, RASD2, RASGRF2, RASL10B, RASL11A, RASL12, RASSF4, RAVER2, RB1CC1, RBM12, RBM24, RBM33, RBM38, RBP4, RBPMS2, RCAN2, RCAN3, RCBTB2, RCN2, RCN3, RCOR2, RDH10, RECK, REEP2, REEP6, REL, RELT, REM1, REP15, RFLNB, RFTN2, RFX5, RFX8, RGCC, RGL3, RGMB, RGS10, RGS19, RHBDD1, RHBDL2, RHOBTB2, RHOBTB3, RHOF, RHPN2, RIMS3, RIMS4, RIN1, RIOX2, RIPOR2, RMDN3, RMI1, RNASE4, RNASEL, RNASET2, RND2, RNF112, RNF122, RNF128, RNF144A, RNF146, RNF150, RNF157, RNF175, RNF180, RNF19B, RNF207, RNH1, RNPEPL1, ROGDI, ROM1, ROR2, RPGR, RPLP0, RPP40, RPS10-NUDT3, RPS17, RRAD, RRAGD, RSAD2, RSPO1, RSPO3, RTBDN, RTKN, RTN2, RTN4RL1, RTN4RL2, RUMY4, RUNDC3A, RUNDC3B, RUNX2, RXFP1, RXRA, S100A4, S100A9, S1PR2, S1PR3, SAA1, SACK1D, SALL2, SAMD11, SAMD12, SAMD14, SAMD5, SANBR, SATB1, SAV1, SBSN, SBSPON, SCAMP5, SCARA3, SCARA5, SCD, SCD5, SCG2, SCG5, SCN1B, SCUBE3, SCX, SDC2, SDC3, SDK2, SEC14L2, SEC61A1, SECTM1, SEL1L3, SELENBP1, SELENOP, SEMA3B, SEMA3E, SEMA4B, SEMA4F, SEMA4G, SEMA6B, SEMA6C, SEPTIN3, SEPTIN5, SEPTIN6, SEPTIN8, SERP2, SERPINB2, SERPINB9, SERPINE1, SERPING1, SERPINI1, SESN1, SESN3, SETD1B, SEZ6L2, SFMBT2, SFRP2, SGCE, SGSM2, SGSM3, SH3BGRL, SH3BGRL2, SH3BGRL3, SH3BP1, SH3BP5, SH3GL2, SH3GL3, SH3GLB2, SHB, SHC2, SHC3, SHC4, SHF, SHISA3, SHMT1, SHMT2, SHPK, SHTN1, SIAE, SIGMAR1, SIM1, SIMC1, SIPA1L1, SIX2, SLC14A1, SLC16A2, SLC16A3, SLC16A6, SLC17A5, SLC17A7, SLC17A9, SLC18A3, SLC18B1, SLC19A2, SLC1A1, SLC1A5, SLC20A1, SLC22A15, SLC22A17, SLC22A3, SLC22A31, SLC22A4, SLC23A2, SLC25A12, SLC25A13, SLC25A23, SLC25A27, SLC25A28, SLC25A29, SLC25A33, SLC25A4, SLC25A42, SLC26A2, SLC27A1, SLC27A2, SLC27A6, SLC29A1, SLC29A2, SLC29A4, SLC2A10, SLC2A12, SLC2A13, SLC2A4RG, SLC30A6, SLC33A2, SLC35A5, SLC35D4, SLC35E2B, SLC35F2, SLC35F6, SLC35G1, SLC36A1, SLC38A4, SLC39A8, SLC3A2, SLC40A1, SLC41A2, SLC43A3, SLC44A3, SLC45A1, SLC45A3, SLC46A1, SLC46A3, SLC4A3, SLC5A6, SLC6A15, SLC6A17, SLC6A9, SLC7A1, SLC7A14, SLC7A2, SLC7A4, SLC7A5, SLC7A8, SLC8A2, SLC8B1, SLC9A5, SLCO4A1, SLIT2, SLIT3, SLITRK4, SLPI, SMAD6, SMAD9, SMARCA1, SMARCD3, SMCO4, SMIM1, SMIM10, SMIM10L2A, SMIM10L2B, SMIM11, SMIM29, SMIM3, SMIM43, SMO, SNAI1, SNAP25, SNAPC1, SNCA, SNCAIP, SNCG, SNPH, SNURF, SNX24, SNX4, SOBP, SOCS2, SOCS3, SORCS2, SORL1, SORT1, SOX8, SOX9, SP3, SPAG1, SPAG7, SPARC, SPATA18, SPATA2L, SPATC1L, SPECC1, SPEG, SPG21, SPIN4, SPINK13, SPINT1, SPOCD1, SPOCK1, SPOCK3, SPON1, SPRN, SPTBN2, SPTBN4, SPTLC3, SRC, SRD5A1, SREBF1, SRF, SRRM3, SRSF12, SSBP3, ST8SIA4, STAC2, STAG2, STAMBP, STARD10, STARD4, STARD5, STARD8, STAT4, STBD1, STC1, STEAP1B, STEAP2, STEAP4, STK24, STK26, STK38L, STMN1, STMN2, STMN3, STON1, STX1B, SUFU, SUGCT, SULT1A1, SUMF2, SUSD2, SUSD3, SUSD5, SVEP1, SWAP70, SYCE1L, SYN1, SYNE2, SYNE3, SYNGR1, SYNGR2, SYNGR3, SYNPO, SYNPO2, SYPL2, SYT1, SYT12, SYTL2, SYTL5, SZRD1, TAB2, TACSTD2, TAF6L, TAFA3, TAGLN, TAMALIN, TAP2, TAPBP, TARS1, TBC1D8, TBC1D8B, TBXA2R, TCAF1, TCEA1, TCEAL2, TCEAL5, TCEAL7, TCF21, TCF7L1, TCTA, TCTN2, TCTN3, TDG, TDRP, TEAD2, TENM1, TES, TFAP4, TFDP2, TFPI2, TGFB3, TGIF1, TGIF2, TGM2, THAP10, THBD, THBS2, THEM6, THNSL1, THRB, THY1, TICAM2, TIGD5, TIMELESS, TIMP3, TINAGL1, TIPE1, TLCD1, TLCD4, TLE2, TM9SF1, TMC6, TMC7, TMCC2, TMEFF1, TMEFF2, TMEM106C, TMEM119, TMEM121, TMEM130, TMEM131L, TMEM132B, TMEM140, TMEM14A, TMEM151A, TMEM158, TMEM176B, TMEM18, TMEM201, TMEM209, TMEM230, TMEM231, TMEM25, TMEM250, TMEM255A, TMEM267, TMEM268, TMEM35A, TMEM38A, TMEM43, TMEM45A, TMEM53, TMEM59L, TMEM63C, TMEM64, TMEM74B, TMEM86A, TMEM9, TMEM98, TMOD1, TMOD2, TMSB15A, TMT1A, TNFAIP2, TNFRSF10D, TNFRSF11B, TNFRSF21, TNFRSF6B, TNFSF10, TNFSF14, TNFSF9, TNK2, TNNT1, TNS1, TNS3, TNXB, TOMM6, TOP2A, TOP6BL, TP53I11, TP53INP1, TPBGL, TPGS2, TPM1, TPPP, TPST1, TPTEP2-CSNK1E, TPX2, TRAF1, TRAF5, TRAM1L1, TRAPPC6A, TRERF1, TRHDE, TRIAP1, TRIB2, TRIB3, TRIM22, TRIM25, TRIM36, TRIM46, TRIM58, TRIM59, TRIM6, TRIM61, TRIQK, TRNP1, TRO, TRPC4, TRPV2, TSC22D1, TSHZ2, TSPAN11, TSPAN13, TSPAN15, TSPAN2, TSPAN7, TSPAN8, TSPAN9, TSPYL2, TSSK6, TST, TTC7A, TTC9, TTLL7, TTYH2, TTYH3, TUB, TUBA1A, TUBA4A, TUBB2A, TUBB2B, TUBB3, TUBB4A, TXLNB, TXNDC16, TYMS, UBALD2, UBC, UBE2D4, UBE2T, UBE2V1, UBFD1, UBN1, UBN2, ULBP2, UNC13A, UNG, UPF3B, UQCC3, UQCC5, URGCP-MRPS24, USP35, USP36, USP48, VANGL2, VAPB, VASH1, VASP, VCAM1, VCAN, VEGFB, VEGFC, VGLL3, VIT, VKORC1, VMO1, VSIR, VSTM2L, VSTM4, VTN, VWA1, VWA5A, VWCE, WARS1, WDR86, WIPF2, WNK4, WNT11, WNT2, WNT2B, WWC1, XAF1, XBP1, XIAP, XPC, XPOT, XRCC4, YES1, YTHDF3, ZBTB3, ZBTB35, ZBTB37, ZBTB46, ZC3H12B, ZC3H15, ZC4H2, ZCCHC12, ZDHHC13, ZEB1, ZFAND2A, ZFP30, ZFP36, ZFPM1, ZFYVE28, ZHX2, ZMYM3, ZNF10, ZNF133, ZNF154, ZNF174, ZNF211, ZNF213, ZNF221, ZNF264, ZNF281, ZNF365, ZNF460, ZNF469, ZNF483, ZNF506, ZNF512, ZNF528, ZNF560, ZNF578, ZNF618, ZNF69, ZNF70, ZNF703, ZNF711, ZNF791, ZNF853, ZSCAN23, ZWILCH, ZXDB

Column: 41467_2022_31950_MOESM7_ESM.xlsx-EC_DMED_DEGs-Unnamed_0
Caption: Supplementary Dataset 4
Genes (560): ABCB1, ABHD6, ACKR1, ACKR3, ACKR4, ACTA2, ACTB, ACTG1, ACTG2, ADAM15, ADAMTS1, ADAMTS9, ADGRF5, ADGRG6, ADIRF, ADRB2, AGPAT2, AKAP12, AKAP13, AKR1C1, AKR1C2, AKR1C3, ALDH1A2, ALDH6A1, AMD1, ANXA1, APOD, APOLD1, AQP1, AQP3, ARF5, ARFGAP3, ARHGAP26, ARHGDIA, ARID5A, ARID5B, ARL4A, ARL5B, ARPC2, ARRDC3, ATF3, ATP1A1, ATP1B3, ATP2B1, ATP5F1E, ATP5MC3, ATP5ME, B2M, B4GALT1, B4GALT5, BAG3, BBLN, BCL3, BHLHE40, BMP4, BTG2, BTN3A2, BZW1, C11orf96, C2CD4B, CALCRL, CALD1, CALM1, CALM2, CARHSP1, CAV2, CCL14, CCL2, CCN1, CCN2, CCND1, CCNL1, CD200, CD320, CD55, CD59, CD74, CD9, CDC37, CDC42, CDC42EP3, CDH11, CDKN1A, CEBPB, CEBPD, CELF2, CEMIP2, CFD, CFH, CFL1, CHCHD10, CHRM3, CHSY1, CKB, CLDN5, CLIC1, CLU, CNN1, COBLL1, COL12A1, COMMD6, COPRS, CPE, CREB5, CREM, CRIP1, CRIP2, CRTAC1, CRYAB, CSF3, CSRNP1, CSRP2, CTSC, CXCL2, CYCS, DAAM1, DDR2, DDX21, DDX3X, DDX3Y, DDX5, DEPP1, DES, DIAPH1, DIPK2B, DKK3, DLC1, DNAJA1, DNAJB1, DPYSL3, DSTN, DUSP2, DUSP5, DYNLL1, ECRG4, EFEMP1, EFHD2, EFNA1, EFNB2, EGLN3, EGR1, EGR2, EGR3, EIF1, EIF4A1, EIF4G2, EMCN, EMP1, ENDOD1, ENTPD1, ERAP2, ESYT2, ETS1, EVA1C, EVL, F8, FAM107A, FAM107B, FAM167B, FAM177A1, FAM43A, FBN1, FBXO34, FDX1, FGF2, FGR, FILIP1L, FKBP11, FKBP5, FLI1, FLNA, FLRT2, FOS, FOSB, FOSL1, FOSL2, FOXC1, FOXC2, FUS, FXYD1, FXYD5, GADD45B, GALNT15, GAPDH, GBP4, GGT5, GIMAP1, GIMAP2, GIMAP4, GIMAP6, GIMAP7, GIMAP8, GJA4, GLUD1, GLUL, GMFG, GPATCH2, GPR146, GPRC5A, GPX4, H2AX, H3-3A, H3-3B, HAPLN3, HBB, HBEGF, HEG1, HES4, HHEX, HIPK3, HLA-A, HLA-C, HLA-DPA1, HLA-DQA2, HLA-DQB1, HLA-DRB1, HLA-DRB5, HNRNPA0, HNRNPA2B1, HNRNPAB, HRCT1, HSP90AA1, HSP90AB1, HSPA1A, HSPA1B, HSPA5, HSPA8, HSPB8, HSPH1, HYAL2, ICAM1, ID1, IER2, IER5, IER5L, IFI27, IFITM1, IFRD1, IGFBP2, IGFBP4, IGFBP5, IGFBP6, IL33, IL33R, IL4R, IMP3, INHBB, INMT, INPP1, INSIG1, IRF1, IRF2BP2, ISG20, ITGA5, ITM2A, ITPKC, ITPR1, ITPRID2, ITPRIP, JAG1, JAG2, JDP2, JMJD1C, JUNB, JUND, JUP, KCTD12, KDM6B, KIT, KLF10, KLF13, KLF4, KLF9, KRAS, KRTCAP2, LCN6, LDB2, LDHA, LDLR, LIFR, LIMS2, LMCD1, LMNA, LMOD1, LRATD1, LRRFIP1, LSR, LYL1, LYST, MAFB, MAFF, MALL, MAP1B, MAP1LC3B, MAT2A, MCAM, MCL1, MEDAG, MEF2A, MET, MFSD6, MIDN, MIF, MINDY4, MLF1, MMRN1, MRAS, MRPL51, MT-ATP6, MT-CO2, MT-CO3, MT-CYB, MT-ND1, MT-ND2, MT-ND3, MT-ND4, MT-ND4L, MT-ND5, MT2A, MTRF1L, MYADM, MYC, MYH11, MYL9, MYLK, MYOC, NAA38, NAMPT, NBL1, NCOA7, NDRG1, NDUFA3, NDUFB1, NECTIN2, NEDD9, NES, NEXN, NFATC1, NFATC2, NFIA, NFIB, NFKBIA, NFKBID, NFKBIZ, NHERF2, NKTR, NME4, NOSTRIN, NPC2, NR2F2, NR4A1, NR4A2, NRARP, NRGN, NRN1, NRP2, NUAK1, NUDT4, NUFIP2, ODC1, PACSIN2, PALLD, PALMD, PDCD4, PDLIM1, PDLIM2, PDLIM3, PDLIM4, PDLIM5, PDLIM7, PER1, PER2, PER3, PFN1, PGM2L1, PHLDA1, PIK3R3, PIM3, PITPNC1, PLAAT3, PLAAT4, PLAUR, PLCG2, PLEKHO2, PLK3, PLPP1, PLSCR4, PLXNA2, PMP22, PNP, PNRC2, PPFIBP1, PPL, PPP1R14A, PPP1R15A, PPP1R15B, PROX1, PRSS23, PSMB9, PTGDS, PTGS2, PTMA, PTP4A3, PXDC1, RAB38, RALGDS, RAMP3, RAN, RAPH1, RASA4, RASD1, RGCC, RGS16, RGS5, RHOC, RND1, ROBO4, RPGR, RPL17, RPL27, RPL27A, RPL30, RPL34, RPL36, RPL37, RPL37A, RPL38, RPL39, RPL41, RPS15A, RPS21, RPS24, RPS27, RPS27L, RPS28, RPS29, RPS3A, RRAS, RTN4, RUNDC3B, RUNX1T1, S100A10, S100A11, S100A13, SBDS, SCARA3, SELE, SELENOK, SELENOM, SELENOP, SELP, SEMA4A, SERPINB1, SERPINE1, SERPINF1, SERTAD1, SESN3, SFPQ, SGK1, SH3BGRL3, SKIL, SLC12A2, SLC25A25, SLC25A4, SLC2A3, SLC38A2, SLC3A2, SLCO2A1, SLK, SMAD1, SMOC1, SNCA, SOCS3, SOD2, SORBS1, SORBS2, SOX18, SOX7, SPAG9, SPARC, SPARCL1, SPATA13, SPCS3, SPHK1, SPINT2, SPRY1, SRGN, ST6GAL1, STAT3, STC1, STING1, STOM, STXBP6, SVIL, SYNE1, SYNM, SYNPO2, TACC1, TAGLN, TAGLN2, TAMALIN, TES, TFF3, TGM2, THBD, TIMP1, TIMP3, TIPARP, TIPE3, TM4SF1, TMBIM1, TMSB10, TMTC1, TNFRSF10D, TNFRSF12A, TNFSF10, TOMM7, TPM1, TPM2, TPM3, TPM4, TPST2, TRIB1, TSC22D1, TSC22D2, TSC22D3, TSHZ2, TSPYL2, TUBA1A, TUBA1C, TUBB2A, TUBB4B, TUBB6, TXN, TXNIP, UAP1, UBC, UBE2D3, UBE2S, UPP1, UQCRB, USP8, VAMP5, VCL, VSIR, VWA1, VWF, WFS1, WIPF3, WSB1, YBX3, YPEL2, YPEL3, YWHAH, YWHAZ, ZFP36, ZFP36L2, ZNF331, ZNF521, ZYX

Column: 41467_2022_31950_MOESM7_ESM.xlsx-EC_non-DM_DEGs-Unnamed_0
Caption: Supplementary Dataset 4
Genes (669): ABCB1, ABCG2, ACBD3, ACKR1, ACKR3, ACKR4, ACTA2, ACTB, ACTG1, ACTG2, ACTN1, ADAMTS1, ADAMTS4, ADAMTS9, AFF4, AKAP12, AKAP13, AKAP9, AKIRIN1, AKR1C2, AKR1C3, AMD1, ANXA1, ANXA2, AP1S2, APOLD1, ARF6, ARGLU1, ARHGAP26, ARHGDIB, ARID4B, ARID5A, ARID5B, ARL2, ARL5B, ARPC5L, ARRDC3, ATF3, ATP1A1, ATP2B1, ATP5MC3, ATP6V0E1, ATRX, B2M, B3GNT5, BAG3, BAG5, BAIAP2, BBLN, BBX, BCL3, BCL6B, BCLAF1, BHLHE40, BLCAP, BMP4, BPTF, BRI3, BST2, BTG2, BTG3, BZW1, C11orf96, C2CD4B, CALCRL, CALD1, CALM1, CAP1, CASKIN2, CAV2, CAVIN2, CCDC3, CCL14, CCL2, CCN1, CCN2, CCND1, CCNL1, CD200, CD55, CD63, CD83, CDC37, CDC42, CDC42BPA, CDC42EP2, CDC42EP3, CDC42EP4, CDC42SE1, CDH13, CDKN1A, CDKN2D, CEBPB, CEBPD, CEBPZ, CEMIP2, CERT1, CFAP20, CFD, CFL1, CHD1, CHSY1, CLDN5, CLIC4, CNN1, COCH, COL18A1, COPRS, COQ10B, COTL1, COX17, COXFA4, CPE, CREB5, CREM, CRIM1, CRIP1, CRYAB, CSF3, CSNK1A1, CSNK1E, CSRNP1, CSRP2, CST3, CTSC, CTSH, CTTNBP2NL, CWC25, CXCL12, CYCS, DDIT4, DDX21, DDX24, DDX3X, DDX3Y, DDX5, DIS3, DKK3, DLC1, DNAJA1, DNAJB1, DNAJB9, DNASE1L3, DNTTIP2, DPH3, DUSP2, DUSP5, EDF1, EEF1B2, EFEMP1, EFNA1, EGLN3, EGR1, EGR2, EGR3, EHD4, EIF1, EIF1B, EIF2AK2, EIF3G, EIF4G2, EIF5, ELF1, ELOC, EMP1, EMP3, ENAH, ENG, ENTPD1, ETS1, FAM107A, FAM110D, FAM133B, FAM167B, FILIP1, FILIP1L, FIS1, FKBP5, FLRT2, FLT1, FMO2, FOSB, FOSL1, FOSL2, FOXO3, FOXP1, FRZB, FTL, FUS, GADD45A, GADD45B, GALNT1, GARRE1, GBP2, GIMAP1, GIMAP4, GIMAP6, GIMAP7, GIMAP8, GJA1, GJA4, GLUL, GNAI3, GOLGA8A, GOLGB1, GPR146, GPX4, GSDMD, GSN, GUCY1A1, GUK1, H1-10, H2AX, H3-3A, H3-3B, HAPLN3, HBA2, HBB, HBEGF, HEBP1, HEG1, HELZ2, HES4, HHEX, HIC1, HLA-A, HLA-C, HLA-DMA, HLA-DPA1, HLA-DPB1, HLA-DQA1, HLA-DQA2, HLA-DQB1, HLA-DRA, HLA-DRB5, HLA-F, HMGN2, HNRNPA0, HNRNPA2B1, HNRNPA3, HNRNPC, HNRNPM, HNRNPU, HPCAL1, HRCT1, HS3ST1, HSP90AA1, HSP90AB1, HSPA1B, HSPA8, HSPG2, HYAL2, ICAM1, ICAM2, ID1, ID2, ID3, IER2, IER5, IFI27, IFI44L, IFI6, IFIT1, IFIT3, IGF1, IGF2, IGFBP2, IGFBP3, IGFBP4, IGFBP5, IGFBP6, IGFBP7, IL32, IL33, IMP3, INHBA, INHBB, INMT, INPP1, INSIG1, INSR, IQGAP1, IRAK3, IRF1, IRF2BPL, IRF7, IRF9, ISG15, ITGA6, ITGA9, ITGB1, ITM2A, ITPKC, ITPRID2, ITPRIP, JAG1, JDP2, JMJD1C, JUNB, JUND, KBTBD2, KCTD12, KDM6B, KHDRBS1, KIAA0040, KIF5B, KIT, KLF10, KLF13, KLF4, KLF6, KLF7, KLF9, KMT2E, KRAS, LAMB1, LCN6, LDLR, LGALS3, LGALSL, LIFR, LIMCH1, LMCD1, LMNA, LMO2, LPL, LRATD1, LRRFIP1, LSR, LUZP1, MAFB, MAFF, MAP1B, MAP1LC3B, MAP3K8, MAPK1IP1L, MAT2A, MCL1, MEDAG, MEST, MGP, MIDEAS, MIDN, MINDY2, MINDY4, MLF1, MMRN1, MPZL2, MRPL51, MRTFB, MSX1, MT-ATP6, MT-CO1, MT-CO2, MT-CO3, MT-CYB, MT-ND1, MT-ND2, MT-ND3, MT-ND4, MT-ND4L, MT-ND5, MT1A, MT1E, MT1M, MT1X, MT2A, MTRF1L, MX1, MYADM, MYC, MYH11, MYL12B, MYL9, MYLK, MYOC, MZT2B, NACA, NAMPT, NASP, NCOA7, NDRG1, NDUFB7, NECTIN2, NEDD9, NES, NET1, NFATC1, NFATC2, NFE2L2, NFIL3, NFKBIA, NFKBID, NFKBIZ, NHERF2, NKTR, NNMT, NOP53, NOSTRIN, NPC2, NPNT, NR4A1, NR4A2, NRARP, NRP2, NUAK1, NUCLEOLIN, NUFIP2, NUPR1, NXT1, OAZ1, ODC1, OLFM1, PACSIN2, PALLD, PARK7, PCF11, PCM1, PDK4, PDLIM2, PDLIM5, PELI1, PELO, PER1, PER2, PERP, PFDN5, PHLDA1, PIK3R3, PIM1, PLAAT3, PLAAT4, PLAUR, PLCB4, PLEKHG1, PLEKHO2, PLK2, PLK3, PLN, PLPP1, PLSCR4, PLVAP, PMP22, PNP, PNRC2, PODXL, POLE4, PPFIBP1, PPP1CB, PPP1R12A, PPP1R14A, PPP1R15A, PPP1R15B, PRDX5, PROX1, PRRC2C, PRSS23, PSMB3, PSMB9, PSME2, PTGDS, PTGS2, PTMA, PTMS, PTPN12, PTPN14, PXDC1, RAB21, RAB38, RAB5A, RALGDS, RAMP2, RAPH1, RASA4, RASSF9, RB1CC1, RBBP6, RBM25, RBM39, RBMS3, RBP1, RDX, REL, RERGL, REXO2, RGCC, RGS16, RGS5, RHOB, RHOC, RHOU, RND1, RNF19A, ROBO4, RORB, RPL10, RPL11, RPL15, RPL18, RPL18A, RPL19, RPL23A, RPL27, RPL27A, RPL29, RPL3, RPL30, RPL32, RPL36AL, RPL7A, RPLP1, RPS12, RPS14, RPS18, RPS19, RPS19BP1, RPS2, RPS24, RPS26, RPS27A, RPS27L, RPS3, RPS4X, RPS6, RPS9, RRAGC, RTN4, RUNDC3B, RYBP, S100A13, S100A6, SBDS, SCARA3, SDCBP, SEC11A, SEC14L1, SELE, SELENOH, SELENOK, SELENOW, SEMA6B, SERPINB1, SERPINE1, SERTAD1, SERTAD3, SFPQ, SGK1, SKIL, SLC12A2, SLC1A5, SLC25A25, SLC2A3, SLC3A2, SLK, SMARCA5, SMTN, SNAI1, SNCA, SNCG, SOCS2, SOCS3, SOD2, SON, SORBS2, SOX17, SOX18, SPAG9, SPARC, SPNS2, SPOCK1, SPRY1, SPTY2D1, SRGN, SRRM2, SRSF10, SRSF5, SSH1, ST6GAL1, STAB1, STAT3, STC1, STMN1, STOM, STX11, STXBP6, SYNCRIP, SYNE1, SYNM, TACC1, TAF7, TAGLN, TAMALIN, TES, TGFBR2, THBD, THSD4, THSD7A, TIMP1, TIMP3, TIPARP, TIPE3, TJP1, TLE4, TMEM205, TMEM70, TMEM98, TMSB4X, TNFAIP3, TNFRSF10D, TNFRSF12A, TNFSF10, TOMM7, TOPORS, TPM1, TPM2, TPM3, TPM4, TPST2, TPT1, TRA2B, TRIB1, TSC22D1, TSC22D2, TSHZ2, TSPAN5, TSPO, TSPYL2, TSSC4, TTN, TUBA1A, TUBA1C, TUBB4B, TUBB6, TUSC1, TXN, UACA, UBC, UBE2D3, UBE2J1, UGCG, UPP1, UTRN, UXT, VAMP2, VAMP5, VAPA, VASP, VEZF1, VGLL4, VPS37B, VSIR, VWF, WFS1, XAF1, YBX3, YPEL2, YWHAH, YWHAQ, YWHAZ, ZBED6, ZBTB16, ZC3H12A, ZC3HAV1, ZEB1, ZFAND5, ZFP36, ZFP36L1, ZNF791, ZNFX1
